Paper: PMC8502124
Source: Rummagene, which extracts columns of genes from supplementary tables. Genes are given as human symbols even where the study used another organism, and not in the table's order.

Column: 11739_2021_2751_MOESM1_ESM.doc-9-Gene
Caption: Supplementary file1 (DOC 155 KB)
Genes (10): CARD14, IL1RN, IL36RN, LPIN2, MEFV, MVK, OTULIN, PSTPIP1, STING1, TNFRSF1A
